Paper: PMC12631973
Gene lists read by software from the paper's tables and supplementary files (Rummagene). Names were converted to human gene symbols, whatever the organism studied; row order is not kept.

Column: Table_2.xlsx-Hoja1-Gene_name
Genes (89): A1BG, A2M, ACTG1, ADIPOQ, AFM, AGT, AHSG, ALB, AMBP, AMY2B, ANXA2, AOC3, APOA4, APOH, ARG1, BTD, C2, C3, C4A, C5, C6, C7, C8A, C8B, C8G, C9, CFB, CFH, CLU, CP, CPN2, DKK3, DSP, ECM1, ENO3, F12, F13B, F2, F9, FBLN1, FGA, FGB, FGG, FN1, GC, GSN, H2AC7, HPX, HRG, HSPG2, IGFALS, INHA, ITIH1, ITIH2, ITIH4, JUP, KLKB1, KRT1, KRT10, KRT13, KRT14, KRT19, KRT2, KRT3, KRT31, KRT4, KRT5, KRT72, KRT80, KRT83, KRT85, LRG1, MGAM, PLG, POSTN, PROS1, PZP, QSOX1, SERPINA1, SERPINA3, SERPINC1, SERPIND1, SERPINE2, SERPINF2, SPARC, TF, TUBA1A, VCAN, VTN

Column: Table_3.xlsx-Sheet1-Gene_Names
Genes (634): A1BG, A2M, AARSD1, ABI3BP, ACAT2, ACO1, ACO2, ACTC1, ACTG1, ACTN4, ACTR1A, ACTR1B, ACTR3, ACY1, ADH5, ADIPOQ, ADPRS, ADSL, ADSS2, AFM, AGL, AGT, AHCY, AHSA1, AHSG, AKR1A1, AKR1B1, AKR7A2, ALAD, ALB, ALDH1A1, ALDH1A2, ALDH1A3, ALDH2, ALDH7A1, ALDH9A1, ALDOA, ALDOC, ANPEP, ANXA1, ANXA11, ANXA2, ANXA3, ANXA4, ANXA5, ANXA6, ANXA7, AOC3, AP1B1, AP2A1, AP2B1, APEH, APEX1, APOA1, APOA4, APOBEC2, APOH, APPL1, ARCN1, ARF3, ARF4, ARHGAP1, ARHGDIA, ARPC1B, ARPC2, ARPC4, ARPC5L, ARRB1, AS3MT, ASRGL1, ATP5F1A, ATP5F1B, ATP6V1A, ATP6V1B2, ATP6V1E1, BBOX1, BLVRA, BLVRB, BPGM, C3, C4A, C9, CACYBP, CALD1, CALR, CAMK2D, CAND1, CAP1, CAPG, CAPN1, CAPNS1, CAPS, CAPZA1, CAPZB, CAT, CBR1, CCT2, CCT3, CCT4, CCT5, CCT6A, CCT7, CCT8, CD109, CDC37, CDC42, CDK6, CFB, CFL1, CKB, CLIC1, CLTA, CLTC, CLU, CMPK1, CNDP2, COPA, COPB2, COPG1, CP, CPNE1, CPNE3, CRABP2, CRYZ, CSAD, CSTB, CTH, CTSD, CZIB, DAPK2, DARS1, DCTN1, DCTN2, DCXR, DDAH2, DDB1, DDOST, DDT, DDX1, DDX17, DDX39B, DDX3X, DDX6, DHDH, DHRS11, DIAPH1, DNAJC3, DNM1L, DNM3, DNPEP, DPP3, DPYSL2, DPYSL3, DSP, DYNC1I2, DYNC1LI1, ECHDC1, EEF1A1, EEF1D, EEF1G, EEF2, EFHD2, EHD1, EHD4, EIF2S1, EIF2S3, EIF3F, EIF4A1, EIF4A2, EIF4A3, EIF4B, EIF4G1, EIF4G2, EIF4H, EIF5, EIF5A, EML2, EML3, ENO1, ENOSF1, EPHX1, EPHX2, EPRS1, ERP29, ERP44, ESD, EXOC2, EZR, F2, FABP5, FAH, FAHD2A, FARP1, FARSA, FARSB, FASN, FBLN1, FBP1, FGB, FGG, FKBP4, FLNA, FLNB, FTH1, FTL, G6PD, GALK1, GALM, GANAB, GAPDH, GARS1, GC, GDI1, GDI2, GFPT1, GFUS, GLO1, GLOD4, GLUD1, GMPPA, GNAI2, GNAQ, GNAS, GNB1, GOT1, GPD1, GPD1L, GPI, GPS1, GPX1, GRHPR, GSN, GSR, GSS, GSTA1, GSTA3, GSTM1, GSTM3, GSTM5, GSTO1, GSTP1, H1-3, H2AC14, H2BC21, H3C1, HBB, HBE1, HGS, HNRNPA1, HNRNPA2B1, HNRNPD, HNRNPF, HNRNPH1, HNRNPK, HNRNPU, HP, HPRT1, HPX, HSP90AA1, HSP90AB1, HSP90B1, HSPA12A, HSPA1B, HSPA2, HSPA4, HSPA4L, HSPA5, HSPA8, HSPB1, HSPD1, HSPH1, HYI, IARS1, IDH1, IPO5, IQGAP1, IQGAP2, ISOC1, IST1, ISYNA1, ITIH4, ITPA, IVD, KARS1, KCTD12, KPNB1, KRT1, KRT10, KRT13, KRT14, KRT15, KRT18, KRT19, KRT2, KRT3, KRT4, KRT5, KRT7, KRT72, KRT8, KRT9, LANCL1, LAP3, LARS1, LCN2, LCP1, LDHA, LDHB, LGALS3, LGALS3BP, LRBA, LTA4H, LTF, LUM, LZTFL1, MAP4, MAPK3, MARS1, MAT2B, MCTS1, MDH1, MDH2, ME1, MELTF, MET, MMRN2, MMS19, MPST, MRI1, MSLN, MSN, MTHFD1, MVP, MYH10, MYH9, MYL12A, MYL6, MYOF, NACA, NANS, NAP1L1, NAP1L4, NAPRT, NARS1, NAXE, NDRG1, NDRG2, NGF, NHERF1, NIBAN1, NIBAN2, NME1, NME2, NME9, NMRAL1, NPEPPS, NSF, NSFL1C, NUCLEOLIN, NUDC, NUDT5, NXN, OLA1, OSBPL2, OSCP1, OSGEP, OTUB1, OVGP1, OXSR1, P4HB, PA2G4, PABPC1, PABPC1L, PABPC4, PAFAH1B2, PAFAH1B3, PAICS, PARK7, PBLD, PCBP1, PCBP2, PCBP4, PDCD4, PDCD6IP, PDIA3, PDIA4, PDIA6, PDLIM5, PDXK, PEBP1, PFKL, PFKM, PGAM1, PGD, PGK1, PGLS, PGM1, PGM2, PGM3, PHGDH, PICALM, PKM, PLCD1, PLG, PLIN3, PLS3, PMM2, POSTN, PPCS, PPIA, PPIB, PPID, PPP1CB, PPP1CC, PPP1R7, PPP2CB, PPP2R1A, PPP2R2A, PPP5C, PRDX1, PRDX2, PRDX4, PRDX5, PRDX6, PRELP, PRKAR2A, PRMT5, PRPSAP1, PRPSAP2, PRXL2A, PSAT1, PSMA1, PSMA2, PSMA3, PSMA4, PSMA5, PSMA6, PSMA7, PSMB1, PSMB10, PSMB2, PSMB3, PSMB5, PSMB6, PSMC1, PSMC2, PSMC3, PSMC4, PSMC5, PSMC6, PSMD1, PSMD11, PSMD12, PSMD13, PSMD14, PSMD2, PSMD3, PSMD5, PSMD7, PSMD8, PSME1, PSME2, PTBP1, PTGES3, PTGR1, PTGR2, PTPA, PURA, PYCARD, PYGB, PYGL, PZP, QARS1, QDPR, QSOX1, RAB10, RAB11B, RAB1B, RAB2B, RAB5A, RAB5B, RAB5C, RAB7A, RABEP2, RAC3, RACK1, RAN, RAP1B, RARS1, RHOC, RIDA, RNH1, RPL10A, RPL11, RPL12, RPL14, RPL18, RPL18A, RPL22, RPL23, RPL23A, RPL26, RPL27, RPL30, RPL31, RPL4, RPL5, RPL6, RPL7A, RPL8, RPL9, RPLP0, RPLP2, RPS10, RPS11, RPS13, RPS14, RPS15A, RPS16, RPS18, RPS19, RPS2, RPS20, RPS25, RPS26, RPS3, RPS3A, RPS4X, RPS5, RPS6KA3, RPS7, RPS8, RPS9, RPSA, RSPH4A, RSU1, RTCB, RUVBL1, RUVBL2, SARS1, SAT2, SCN2A, SCRN2, SEC31A, SELENBP1, SEPTIN11, SEPTIN2, SEPTIN7, SEPTIN8, SEPTIN9, SERPINA1, SERPINA3, SERPINB1, SERPINB6, SERPINC1, SERPIND1, SERPINF1, SERPINF2, SERPING1, SERPINH1, SH3GLB2, SHPK, SIRT2, SNCG, SND1, SNRPN, SNX2, SNX6, SOD1, SPTAN1, ST13, STAT1, STIP1, STXBP2, SULT1A1, SYNCRIP, TAGLN, TAGLN2, TALDO1, TARS1, TBCD, TCP1, TF, THOP1, TKFC, TKT, TLN1, TPI1, TPM1, TPM3, TPM4, TPPP, TPPP3, TSN, TST, TTC38, TTLL12, TTR, TUBA1A, TUBA4A, TUBB, TUBB2B, TUBB4A, TUBB4B, TWF1, TXN, TXNDC17, TXNDC5, UBA1, UBA52, UBA6, UBE2N, UGDH, UGP2, UPF1, UPK3BL2, USO1, USP14, USP5, VCL, VCP, VPS35, VTN, WARS1, WDR1, XPNPEP1, XPO1, YARS1, YWHAB, YWHAE, YWHAG, YWHAH, YWHAQ, YWHAZ
